Paper: PMC10604446 (part 12 of 13)
Gene lists read by software from the paper's tables and supplementary files (Rummagene). Names were converted to human gene symbols, whatever the organism studied; row order is not kept.

Column: 12864_2023_9756_MOESM9_ESM.xlsx-S48_HNSC_Old-GENEID
Caption: Supplementary Material 9
Genes (2167): A2ML1, AADAC, ABAT, ABCA4, ABCA8, ABCC1, ABCC2, ABCC5, ABCD1, ABCD3, ABHD5, ABI3BP, ABL2, ABLIM1, ABLIM2, ABLIM3, ABO, ACACB, ACADM, ACADSB, ACAN, ACER1, ACHE, ACKR1, ACOT7, ACOX1, ACOX2, ACOX3, ACP3, ACSM3, ACSS3, ACTA1, ACTL6A, ACVR1C, ACY3, ADA, ADAM12, ADAM19, ADAM23, ADAM33, ADAM8, ADAMDEC1, ADAMTS12, ADAMTS14, ADAMTS2, ADAMTS6, ADAMTS7, ADAMTSL2, ADD2, ADGRB2, ADGRE1, ADGRE2, ADGRF1, ADGRG3, ADGRG6, ADGRL2, ADHFE1, ADTRP, AEBP1, AFDN, AFF2, AGFG2, AGR2, AGRN, AGTRAP, AIF1L, AIFM3, AIM2, AJAP1, AK7, AK9, AKAP19, AKAP5, AKR1B1, AKR1C1, AKR1C2, AKR1C3, AKR1E2, ALDH1A2, ALDH1A3, ALDH1L1, ALDH3B1, ALDH6A1, ALDH9A1, ALG3, ALKBH6, ALOX12, ALOX15, ALPK3, AMH, AMIGO1, AMIGO2, AMOT, AMTN, ANGPT2, ANGPTL1, ANK2, ANKLE1, ANKRD13B, ANKRD22, ANKRD35, ANKRD36, ANKRD36C, ANKRD37, ANLN, ANO1, ANO8, ANXA1, ANXA9, AOC3, AOX1, APBA2, APBB1, APBB2, APLN, APLP1, APOBEC3B, APOBEC3G, APOC1, APOD, APOL1, APOL4, AQP1, AQP3, AQP5, ARFGEF3, ARHGAP20, ARHGAP27, ARHGAP32, ARHGAP44, ARHGAP6, ARHGEF10L, ARHGEF39, ARPC1B, ARRB1, ARSG, ARSI, ARSJ, ARSL, ARTN, ASAH1, ASAP3, ASF1B, ASNS, ASPG, ASPHD1, ASPN, ATAD2, ATL1, ATOH8, ATOSA, ATP10B, ATP12A, ATP13A4, ATP1A2, ATP2A1, ATP2A3, ATP6V0A4, ATP6V0E2, ATP6V1B1, ATP6V1C2, ATP7B, ATP8A2, ATP8B3, AUNIP, AURKA, AURKB, AZGP1, AZIN2, B3GNT3, B3GNT4, B3GNT7, B3GNT8, B4GALNT1, B4GALNT2, B4GALNT4, BAG2, BARX1, BARX2, BASP1, BATF2, BATF3, BCAS1, BCAS4, BCAT1, BCHE, BCKDHB, BCL2A1, BCL2L12, BCL2L2-PABPN1, BEND6, BEND7, BEX4, BFSP1, BGN, BICD1, BICDL2, BID, BIRC5, BLACAT1, BLNK, BMP1, BMP8B, BMPR1B, BNC1, BNIPL, BOC, BOP1, BPIFB1, BRSK1, BSPRY, BST2, BTC, BUB1, BUB1B, C10orf143, C12orf75, C15orf62, C18orf54, C1QL1, C1QTNF12, C1QTNF6, C1orf115, C1orf116, C1orf210, C2, C2CD4C, C3, C5orf34, C5orf46, C6orf132, C6orf141, C7, CA13, CA2, CA3, CA9, CAB39L, CABLES1, CABYR, CACNA1A, CACNA1B, CACNB4, CADPS2, CALB1, CALHM5, CALHM6, CALU, CAMK2B, CAMK2N2, CAMK4, CAMSAP3, CAND2, CAP2, CAPN12, CAPN14, CAPN3, CAPN5, CAPN6, CAPRIN2, CAPS, CARD11, CARNS1, CAST, CASTOR1, CAV1, CAVIN2, CAVIN3, CBX2, CBX7, CCDC102B, CCDC14, CCDC150, CCDC78, CCDC87, CCDC9B, CCL11, CCL17, CCL18, CCL2, CCL20, CCL26, CCL28, CCL5, CCM2, CCN4, CCNA1, CCNB2, CCNE1, CCNG2, CCNP, CCR8, CD164L2, CD1C, CD1E, CD200R1, CD24, CD274, CD276, CD300E, CD300LF, CD302, CD38, CD5, CD7, CD70, CD80, CDC20, CDC25B, CDC25C, CDC45, CDC6, CDCA2, CDCA3, CDCA4, CDCA5, CDCA8, CDH11, CDH2, CDH24, CDH26, CDH3, CDH6, CDK1, CDK6, CDKN2A, CDKN2AIP, CDKN3, CDR2L, CDT1, CEACAM1, CEACAM5, CEACAM6, CEACAM7, CELSR3, CENPA, CENPF, CENPI, CENPK, CENPL, CENPN, CENPO, CEP15, CEP55, CERCAM, CES2, CFAP251, CFAP45, CFAP57, CFD, CFP, CGAS, CGB7, CGN, CGNL1, CH25H, CHAC1, CHADL, CHD9NB, CHDH, CHGB, CHI3L2, CHN1, CHPF, CHPT1, CHRDL1, CHRNA5, CHRNB4, CHST1, CHST11, CHST15, CHST2, CHST7, CHST9, CHSY3, CHTF18, CIBAR1, CILP, CILP2, CIMAP1C, CIMAP2, CIP2A, CIPC, CITED2, CKAP2L, CKM, CKMT2, CKS1B, CKS2, CLCA4, CLCN2, CLCN3, CLCN4, CLDN11, CLDN23, CLDN3, CLDN4, CLDN7, CLEC10A, CLEC11A, CLEC12A, CLEC3B, CLEC4E, CLIC3, CLIC5, CLIC6, CLINT1, CLMB, CLSPN, CLU, CLYBL, CMPK2, CMSS1, CMYA5, CNFN, CNGA1, CNGB1, CNKSR3, CNN1, CNTFR, CNTNAP2, COBL, COL10A1, COL11A1, COL12A1, COL13A1, COL16A1, COL18A1, COL1A1, COL1A2, COL22A1, COL24A1, COL27A1, COL2A1, COL3A1, COL4A1, COL4A2, COL4A5, COL4A6, COL5A1, COL5A2, COL5A3, COL6A1, COL6A2, COL6A3, COL7A1, COL8A1, COLEC11, COLGALT1, COPZ2, COQ8A, COX4I2, COX6B2, COX7A1, COXFA4L3, CPA6, CPEB3, CPEB4, CPNE7, CPPED1, CPXM1, CRABP1, CRACDL, CRACR2A, CRACR2B, CRAT, CRCT1, CREG2, CRISP3, CRNN, CRTAC1, CRYAB, CRYBG1, CRYBG2, CRYGS, CRYL1, CRYM, CSAG1, CSAG3, CSF2, CSF3R, CSGALNACT2, CSMD2, CSPG4, CSRNP1, CSTA, CSTB, CTHRC1, CTLA4, CTSC, CTSG, CTSL, CTSV, CTTNBP2, CX3CR1, CXCL10, CXCL11, CXCL12, CXCL13, CXCL17, CXCL8, CXCL9, CXCR1, CXCR2, CYP27A1, CYP27B1, CYP27C1, CYP2C18, CYP2E1, CYP2J2, CYP3A5, CYP4B1, CYP4F12, CYP7B1, CYSLTR1, CYSLTR2, CYSRT1, DACT1, DAGLA, DAPP1, DBF4B, DBNDD1, DCBLD1, DCBLD2, DCUN1D5, DDAH1, DDHD1, DDIT3, DDIT4, DDX11, DDX60, DDX60L, DEFB1, DEGS2, DENND2C, DEPDC1, DEPDC1B, DEPP1, DEPTOR, DGAT2, DGKG, DGKI, DHRS2, DIO2, DIPK1A, DISP2, DKK1, DLGAP5, DLX1, DLX2, DLX5, DLX6, DMBT1, DMC1, DMD, DNA2, DNAH14, DNAH17, DNAH2, DNAH3, DNAH5, DNAI4, DNAJC28, DNALI1, DNASE1L3, DNM1, DNMT3B, DOC2B, DOCK3, DOCK9, DOP1B, DPF1, DPP4, DPT, DRC10, DRC9, DSCAM, DSCC1, DTL, DTNA, DUOX1, DUSP1, DUSP5, DUSP9, DYNLT2, DZIP1, DZIP1L, E2F1, E2F7, ECE2, ECHDC2, ECHDC3, ECM1, ECSCR, ECT2, EDAR, EDDM13, EDIL3, EDNRB, EEF1A2, EFHD1, EFNA5, EFNB1, EGFL6, EGFLAM, EGR1, EHD2, EHD3, EHF, EIF4EBP3, EIF5A2, ELAPOR1, ELF3, ELF4, ELF5, ELFN1, ELFN2, ELOVL4, ELOVL6, EMCN, EME1, EMILIN1, EML5, EMP1, EMP3, EMX1, EN1, EN2, ENDOU, ENKUR, ENO2, ENO3, ENPEP, ENPP4, ENPP5, ENTREP1, EPB41L3, EPB41L4A, EPHA2, EPHB2, EPHX2, EPHX3, EPN3, EPS8L1, EPS8L2, EPSTI1, ERBB3, ERFE, ERVMER34-1, ESCO2, ESM1, ESPL1, ESPNL, ETFDH, ETNK2, ETV1, ETV2, EVA1A, EVA1C, EVPL, EXO1, EXOC3L4, EXPH5, EXT1, EYA2, F2R, F2RL2, F2RL3, F5, FA2H, FAAH2, FABP3, FABP6, FADD, FADS1, FADS2, FADS3, FAIM2, FAM107A, FAM110D, FAM124A, FAM135A, FAM13C, FAM149A, FAM174B, FAM178B, FAM180A, FAM184A, FAM219A, FAM221A, FAM241B, FAM3B, FAM3D, FANCA, FANCB, FANCI, FAP, FAXDC2, FBN2, FBXL16, FBXO41, FCER1A, FCGR2A, FCGR3A, FCHO1, FCHO2, FEN1, FEZ1, FGD6, FGF7, FGFR4, FHAD1, FHIT, FHL1, FIBCD1, FJX1, FKBP10, FKBP9, FLG, FLNA, FLRT2, FMN1, FMNL3, FMO2, FMO5, FN1, FNDC1, FNDC3B, FNDC4, FNDC5, FOLR3, FOS, FOSB, FOXC1, FOXC2, FOXD1, FOXD2, FOXF2, FOXL1, FOXL2, FOXM1, FOXO4, FOXP3, FOXS1, FPR2, FRMD3, FRMD5, FRY, FRZB, FSCN1, FST, FSTL3, FTL, FUT2, FUT3, FUT6, FXYD5, FYB1, FYCO1, FZD2, GABBR1, GABRE, GABRP, GAD1, GADD45B, GAL, GALNT12, GALNT16, GALNT17, GALNT18, GALNT2, GALNT5, GALNT6, GAMT, GAP43, GAREM2, GAS7, GASK1A, GAST, GATM, GBP1, GBP5, GBP6, GCNT3, GCOM1, GDF15, GDPD2, GDPD3, GFI1, GFOD2, GFPT2, GFRA1, GGT6, GGTA1, GINS1, GINS2, GINS4, GIPC2, GJA3, GJB7, GJC1, GK, GLI1, GLIS1, GLRB, GLS, GLT8D2, GMDS, GMNN, GMPR, GNA12, GNA14, GNE, GNG7, GNGT1, GNLY, GOLGA7B, GOLGA8A, GOLGA8B, GOLIM4, GOLPH3L, GPC2, GPD1, GPD1L, GPNMB, GPR135, GPR153, GPR156, GPR158, GPR161, GPR173, GPR176, GPR19, GPR3, GPR39, GPR4, GPRASP1, GPRC5B, GPRIN1, GPT, GPT2, GPX3, GPX7, GPX8, GRAMD1C, GRAMD2B, GREM1, GRHL1, GRHL3, GRIA3, GRIN2D, GRP, GSDMB, GSDME, GSTM5, GTSE1, GTSF1, GUCY1A1, GUCY1A2, GUCY1B1, GUCY2C, GULP1, GZMA, GZMB, H2AC11, H2AC8, H2BC11, H2BC12, H2BC15, H2BC18, H2BC5, H2BC9, H3C10, H3C8, H4C8, H4C9, HAGHL, HAP1, HAPLN1, HAS2, HASPIN, HAUS7, HAUS8, HECW1, HELZ2, HENMT1, HERC5, HES4, HES6, HEY1, HEYL, HHIPL1, HID1, HJURP, HK3, HKDC1, HLA-B, HLA-F, HLA-G, HLF, HLTF, HMCN2, HMGA2, HMGB3, HMGN5, HMMR, HNMT, HOMER3, HOPX, HOXA10, HOXA11, HOXA13, HOXB13, HOXB6, HOXB7, HOXB9, HOXC10, HOXC11, HOXC13, HOXC4, HOXC6, HOXC8, HOXC9, HOXD10, HOXD11, HOXD13, HOXD8, HOXD9, HPGD, HRC, HROB, HS3ST1, HSD17B2, HSD17B6, HSPA12A, HSPA6, HSPB2, HSPB6, HSPB8, HTR2C, HTR7, HTRA1, IBSP, ICA1, ICAM5, ICOS, ID4, IDO1, IER5L, IFI27, IFI30, IFI35, IFI44, IFI44L, IFI6, IFIH1, IFIT1, IFIT2, IFIT3, IFITM1, IFNE, IGF2BP1, IGF2BP2, IGF2BP3, IGFBP3, IGFBP5, IGFBP7, IGFL2, IGFL3, IGSF10, IKBIP, IKZF2, IL11, IL12RB2, IL15, IL17RD, IL1A, IL1B, IL1RN, IL21R, IL24, IL2RA, IL31RA, IL32, IL33R, IL34, IL36A, IL4I1, IL6ST, IL7R, IMPDH1, INHBA, INMT, INPP5J, INSYN1, IPCEF1, IQGAP2, IQGAP3, IRAG2, IRF9, IRX4, ISG15, ISM1, ITGA1, ITGA11, ITGA2B, ITGA3, ITGA5, ITGA6, ITGAV, ITGAX, ITGB4, ITGB6, ITM2A, ITPKA, ITPKC, ITPR1, ITPR2, JADE2, JAKMIP2, JPH2, KALRN, KANK1, KAT2B, KAZN, KCNAB1, KCNAB3, KCNE4, KCNH3, KCNJ11, KCNJ8, KCNK5, KCNMB1, KCNMB3, KCNQ1, KDELR3, KHDC1, KHDC1L, KIAA1549L, KIF13B, KIF14, KIF18A, KIF18B, KIF23, KIF26B, KIF2C, KIF3C, KIF4A, KIFC1, KIR2DL4, KIRREL1, KIT, KLF15, KLF2, KLF4, KLF7, KLF8, KLHDC7B, KLHL31, KLHL41, KLHL5, KLHL6, KLK1, KLK11, KLK12, KLK13, KLK14, KMO, KNTC1, KPNA2, KREMEN2, KRT13, KRT17, KRT23, KRT31, KRT4, KRT7, KRT78, KRT9, KYNU, L1CAM, L3HYPDH, LAG3, LAMA1, LAMA3, LAMA4, LAMB1, LAMB3, LAMC1, LAMC2, LAMP3, LAMP5, LAPTM4B, LARGE2, LAYN, LCA5, LCE1C, LCN2, LDB3, LDHD, LDOC1, LEMD1, LEPR, LETM2, LGALS1, LGALSL, LHX1, LHX2, LHX5, LIAT1, LILRA5, LILRA6, LILRB2, LILRB4, LIMCH1, LIMD2, LIN7A, LIPE, LIPH, LMO2, LMO7, LMOD1, LNX1, LOXL1, LOXL2, LOXL3, LPCAT1, LPIN1, LPL, LRAT, LRATD2, LRFN1, LRFN4, LRG1, LRP10, LRP12, LRP8, LRRC15, LRRC17, LRRC20, LRRC3, LRRC8C, LRRK2, LRRN4CL, LTBP1, LTF, LTO1, LUM, LXN, LY6E, LY6K, LYPD1, LYPD2, LYPD3, LYVE1, LYZ, LZTS3, MAB21L3, MAB21L4, MACC1, MAD2L1, MAGEA11, MAGEA3, MAGEA4, MAGEA6, MAGI1, MAGI3, MAGIX, MAL, MALL, MAMDC2, MAML3, MAN1C1, MANEAL, MANSC1, MAOB, MAP3K9, MAP4K2, MAP6, MAP7D2, MAPK3, MAPT, MARCHF3, MARCKSL1, MARVELD1, MATN3, MB, MC1R, MCF2L, MCM10, MCM2, MCM7, MCM8, MCOLN3, MDGA1, MDK, MECOM, MEI1, MEIS1, MEIS2, MEIS3, MELK, MEOX2, MEST, MET, MFAP2, MFAP3L, MFAP4, MGAT4A, MGAT5B, MGLL, MGP, MGST2, MICAL2, MICB, MINDY1, MISP, MISP3, MITF, MKRN2OS, MKRN3, MLF1, MLIP, MLLT11, MLPH, MME, MMP1, MMP10, MMP11, MMP12, MMP13, MMP14, MMP16, MMP17, MMP19, MMP28, MMP3, MMP7, MMP9, MMRN1, MND1, MORN3, MPC1, MPP3, MPP7, MPZ, MPZL3, MRGBP, MS4A14, MSANTD3, MSC, MSH5, MSI1, MSMB, MSN, MTBP, MTFR2, MTHFD1L, MTMR10, MTURN, MUC12, MUC15, MUC16, MUC20, MUC21, MUC3A, MUC4, MUC5B, MXD1, MXRA5, MYBL1, MYBL2, MYBPC1, MYH10, MYH11, MYH14, MYH2, MYH7, MYL11, MYLK4, MYO10, MYO1B, MYO1G, MYO5B, MYO5C, MYO7A, MYO7B, MYOM1, MYOM2, MYOT, MYOZ1, MYZAP, N4BP3, NAAA, NAALADL2, NAGK, NAGS, NAT14, NAV1, NBEA, NBEAL2, NCALD, NCAPG, NCAPH, NCCRP1, NCOA1, NCOA7, NDC80, NDRG1, NDRG2, NEB, NEBL, NEFL, NEIL3, NEK2, NELL2, NEMP1, NETO2, NFIA, NFIB, NFIX, NIBAN2, NICOL1, NID1, NID2, NIPAL1, NKAIN2, NKD2, NKX3-1, NLRC5, NLRP7, NLRX1, NMB, NMU, NNAT, NOSTRIN, NOTUM, NOX4, NPNT, NPTX2, NPW, NR3C2, NR4A1, NR4A2, NR4A3, NRAP, NREP, NRG1, NRIP3, NRXN2, NSUN7, NT5C2, NT5E, NTM, NTN4, NUAK1, NUAK2, NUCB2, NUDT11, NUF2, NUP62CL, NWD1, NXPE3, NXPH4, NYNRIN, OAS2, OAS3, OASL, OBSCN, OCIAD2, OCLN, ODC1, OGFRL1, OIP5, OLFML2A, OLFML2B, OLR1, ONECUT2, OPN1SW, OR2I1, ORC1, ORC6, OSM, OSR1, OVOL1, OXGR1, P2RX5, P2RY2, P2RY6, P3H1, P3H2, P3H4, P4HA1, P4HA2, P4HA3, PABPC1L, PADI1, PADI2, PADI3, PAEP, PAIP2B, PALM, PALMD, PAQR4, PAQR8, PARP12, PARP14, PAX5, PAX6, PAX9, PBX1, PBX4, PCDH1, PCDH17, PCDH7, PCDHB8, PCDHB9, PCDHGB6, PCDHGC5, PCED1B, PCLAF, PCP4L1, PCSK9, PDCD1LG2, PDCD4, PDE1A, PDE4B, PDE7A, PDE8B, PDGFA, PDGFD, PDGFRB, PDIA5, PDK4, PDLIM2, PDLIM7, PDPN, PDZD2, PDZD7, PDZRN3, PEG3, PER2, PER3, PERM1, PFN2, PGCKA1, PGF, PGGHG, PGM5, PHACTR2, PHACTR4, PHF24, PHKG1, PHLDB2, PHYHIP, PI15, PI16, PIEZO2, PIF1, PIGR, PIK3C2B, PIK3C2G, PIK3R1, PILRB, PIM1, PIMREG, PIP5K1B, PIPOX, PITX1, PKIA, PKMYT1, PKNOX2, PLA2G2A, PLA2G2F, PLA2G7, PLAC1, PLAC8, PLAC9, PLAU, PLAUR, PLCB4, PLCXD2, PLD6, PLEK2, PLEKHA6, PLEKHA7, PLEKHB1, PLEKHG4B, PLEKHG6, PLEKHM1, PLEKHN1, PLEKHS1, PLIN4, PLIN5, PLK1, PLK4, PLLP, PLN, PLOD1, PLOD2, PLOD3, PLPP3, PLPP4, PLPP7, PLS1, PLXNA1, PMEL, PMEPA1, PMM1, PNCK, PNPLA3, PNPLA7, PODN, PODNL1, POF1B, POGLUT2, POLQ, POPDC2, POSTN, POU2F3, POU5F1, POU6F2, PPARG, PPARGC1A, PPEF1, PPFIA1, PPFIBP2, PPIL6, PPL, PPM1H, PPM1L, PPP1R12B, PPP1R18, PPP1R1B, PPP1R3C, PPP4R4, PRAME, PRDM1, PRDM8, PRELID3A, PRF1, PRIM2, PRKAA2, PRKAR2B, PRKN, PROC, PROCR, PRR11, PRR15L, PRR16, PRR5L, PRR7, PRR9, PRRT3, PRSS27, PRSS3, PRSS53, PRTFDC1, PSCA, PSMB9, PSMC3IP, PSORS1C1, PTCH2, PTGDS, PTGER3, PTGFR, PTGFRN, PTGIS, PTGS2, PTHLH, PTK6, PTK7, PTN, PTPDC1, PTPRD, PTPRN, PTPRN2, PXDN, PXDNL, PXN, PXYLP1, PYGM, QPCT, QSOX2, RAB11FIP1, RAB17, RAB25, RAB31, RAB32, RAB3B, RAC2, RAD51, RAD51AP1, RAD54B, RAD54L, RADX, RAET1E, RAG1, RAI14, RAI2, RALGPS1, RANBP9, RARRES1, RASAL1, RASD1, RASD2, RASEF, RASGEF1A, RASGRF1, RASL11B, RASSF5, RBBP8NL, RBM20, RBM47, RBP1, RBP7, RBPMS, RCAN2, RCN3, RCOR2, RDH16, RELCH, RELN, RELT, RERG, RET, RFC4, RFLNB, RGS11, RGS4, RHBDL1, RHBDL2, RHBDL3, RHCG, RHEBL1, RHEX, RHOF, RHOU, RIGI, RIMS2, RIPK4, RMI2, RMND5B, RNASE10, RNASEH2A, RND1, RNF125, RNF141, RNF150, RNF180, RNF208, RNF222, RNF223, RNF225, RNF39, RNFT2, ROR1, ROR2, RORA, RORC, ROS1, RPE65, RPH3AL, RPL39L, RPL3L, RRAGD, RSAD2, RSPO3, RTN4R, RTTN, RUMY1, RUMY2, RYR1, S100A1, S100A14, S100A16, S100A8, S100A9, SAA2, SACK1D, SALL1, SALL4, SAMD10, SAMD14, SAMD5, SASH1, SATB1, SCARA3, SCARA5, SCARF2, SCEL, SCG5, SCIN, SCN1B, SCN2B, SCN8A, SCN9A, SCNN1A, SCNN1B, SCUBE1, SCUBE3, SCX, SDCBP2, SDK1, SDK2, SDR16C5, SDS, SECISBP2L, SELENBP1, SEMA3G, SEMA4F, SEMA5B, SEMA6D, SEMA7A, SEPTIN3, SERPINB1, SERPINB11, SERPINB13, SERPINB2, SERPINE1, SERPINE2, SERPINH1, SETMAR, SFRP1, SGCA, SGIP1, SH2D2A, SH2D4A, SH2D5, SH3BGR, SH3BGRL2, SH3BP5, SHC2, SHCBP1, SHISA2, SHISAL1, SHMT1, SHOC1, SHOX2, SHROOM3, SIAE, SIGLEC12, SIK1, SIM2, SIRPB1, SIX1, SKA1, SLAIN1, SLAMF8, SLAMF9, SLC11A1, SLC11A2, SLC12A2, SLC12A8, SLC13A4, SLC15A2, SLC15A3, SLC16A1, SLC16A11, SLC16A3, SLC16A6, SLC16A7, SLC16A9, SLC17A9, SLC19A1, SLC19A3, SLC1A1, SLC20A1, SLC24A2, SLC24A3, SLC25A23, SLC25A25, SLC25A34, SLC25A4, SLC26A2, SLC26A6, SLC26A9, SLC27A2, SLC29A4, SLC2A1, SLC2A4, SLC2A6, SLC34A2, SLC35C1, SLC35G1, SLC37A1, SLC38A5, SLC39A4, SLC44A3, SLC44A4, SLC46A3, SLC52A1, SLC5A12, SLC6A15, SLC6A2, SLC7A11, SLC7A5, SLC7A8, SLC9A5, SLCO1B3, SLCO5A1, SLFN12L, SLIT3, SLK, SLURP1, SMAD9, SMAGP, SMARCD3, SMIM3, SMIM5, SMPD2, SMPD3, SMPDL3A, SMTN, SMTNL1, SMYD3, SNAI2, SNAPC1, SNED1, SNTB1, SNX10, SNX31, SOBP, SOCS1, SOD3, SORBS1, SORBS2, SORT1, SOST, SOWAHB, SOX11, SOX12, SOX17, SP140, SPACA9, SPAG16, SPAG17, SPAG4, SPAG5, SPARC, SPATA18, SPATA6, SPC24, SPC25, SPHK1, SPINDOC, SPINK5, SPINK6, SPNS2, SPOCD1, SPP1, SPRED3, SPRR2A, SPRR2F, SPRR3, SPRY1, SPRY4, SPTB, SPTBN2, SPTSSB, SRL, SSC4D, ST3GAL4, ST6GALNAC1, ST8SIA2, STAC3, STAG3, STARD4, STAT1, STAT4, STC1, STC2, STEAP1B, STIL, STK31, STK39, STN1, STON2, STRA6, STRIP2, STX19, STX1A, STX2, SUGCT, SULF1, SULT2B1, SUOX, SUSD4, SVEP1, SVIP, SYBU, SYCP2, SYNDIG1, SYNGR1, SYNGR3, SYNM, SYNPO2L, SYT1, SYT12, SYT8, SYTL4, SYTL5, TACC2, TACC3, TACR1, TACSTD2, TAP1, TBC1D31, TBX18, TBX2, TBX3, TC2N, TCAP, TCEA3, TCN1, TCP11L1, TCP11L2, TDO2, TEAD2, TEC, TEDC1, TEDC2, TENM2, TENM3, TENT5B, TESC, TF, TFAP2E, TFCP2L1, TFRC, TGFB1, TGFB3, TGFBI, TGFBR3, TGM1, TGM3, TGM5, THBS2, THSD1, THSD4, THY1, TIAM1, TIGIT, TIMELESS, TINAGL1, TIPE3, TJP1, TJP3, TK1, TLCD2, TLCD4, TLE2, TLL2, TLR5, TM4SF19, TM7SF2, TMC4, TMC5, TMC7, TMC8, TMCC2, TMEM125, TMEM132A, TMEM132B, TMEM150B, TMEM150C, TMEM158, TMEM184A, TMEM184B, TMEM200A, TMEM200B, TMEM217, TMEM220, TMEM229B, TMEM26, TMEM38A, TMEM40, TMEM44, TMEM45B, TMEM52, TMEM63A, TMEM71, TMEM74B, TMEM79, TMEM80, TMEM92, TMPRSS11A, TMPRSS11B, TMPRSS11D, TMPRSS11E, TMPRSS2, TMSB10, TMT1A, TNC, TNFAIP6, TNFRSF10B, TNFRSF11A, TNFRSF12A, TNFRSF18, TNFRSF19, TNFRSF4, TNFRSF8, TNFRSF9, TNFSF11, TNFSF13, TNFSF15, TNFSF4, TNFSF9, TNNC1, TNNC2, TNNI2, TNS1, TNS2, TNXB, TONSL, TOP2A, TOX2, TP53INP2, TPBG, TPCN1, TPM2, TPPP, TPRG1, TPST1, TPX2, TRABD2A, TRABD2B, TRAM2, TRDN, TREM1, TREM2, TRIB3, TRIM2, TRIM46, TRIO, TRIP10, TRIP13, TRMT9B, TRNP1, TROAP, TRPC6, TRPM2, TRPV6, TSGA10, TSHZ2, TSHZ3, TSKS, TSPAN10, TSPAN12, TSPAN18, TSPAN6, TTC21A, TTC22, TTC39A, TTC9, TTK, TTN, TTYH1, TTYH3, TUBB3, TXLNB, TXNRD1, TYMP, TYMS, TYRO3, UBE2C, UBE2L6, UBE2S, UBE2T, UBL3, UBXN10, UCHL1, UCN2, UCP3, UHRF1, ULBP1, ULBP2, ULK3, UNC13B, UNC93A, UPK3B, USB1, USP18, USP54, USP6NL, VASN, VAV2, VAV3, VAX2, VCAN, VEGFA, VEGFC, VILL, VIT, VOPP1, VSIG1, VSIG10, VSIG10L, VSIG2, VSIG8, VWA2, VWA5A, WARS1, WDHD1, WDR54, WDR97, WFDC12, WFDC2, WNK4, WNT10A, WNT2, WNT7B, WWC1, XAF1, XCL1, XKR9, XKRX, XPR1, XRCC2, XRCC3, YEATS2, YJEFN3, YPEL4, ZAN, ZBED3, ZBP1, ZBTB32, ZBTB7C, ZC3H12D, ZDHHC13, ZFP28, ZFP36, ZFP92, ZG16B, ZGRF1, ZIC2, ZIC5, ZNF106, ZNF114, ZNF132, ZNF135, ZNF185, ZNF331, ZNF347, ZNF385D, ZNF396, ZNF415, ZNF425, ZNF429, ZNF43, ZNF433, ZNF469, ZNF470, ZNF471, ZNF493, ZNF608, ZNF626, ZNF649, ZNF662, ZNF677, ZNF717, ZNF737, ZNF750, ZNF844, ZNF880, ZP3, ZSCAN18
